Paper: PMC6975545
Gene lists read by software from the paper's tables and supplementary files (Rummagene). Names were converted to human gene symbols, whatever the organism studied; row order is not kept.

Column: ppat.1008206.s003.xlsx-Supplemental_Table_5-Supplemental_Table_5_Gene_list_of_top_two_enriched_gene_sets_by_GSEA; ppat.1008206.s005.xlsx-Sheet1-Supplemental_Table_5_Gene_list_of_top_two_enriched_gene_sets_by_GSEA; ppat.1008206.s004.xlsx-Supplemental_Table_5-Supplemental_Table_5_Gene_list_of_top_two_enriched_gene_sets_by_GSEA
Caption: papillomas were categorized as immune response-related genes (Table 1, for full GO list, see **S3 Table**)  Gene ontology analysis for differentially expressed genes in K17KO papilloma versus WT papilloma.Related to Table 1 and Fig 3C.(XLSX)  Click here for additional data file
Genes (268): ABI1, ACHE, ADAR, APBB1, APOL6, AUTS2, B2M, BANK1, BCAT1, BCL10, BCL3, BPGM, BST2, BTG1, C1R, C1S, C2, CAPG, CARTPT, CASP1, CASP8, CCL11, CCL19, CCL2, CCL22, CCL4, CCL5, CCL7, CCND2, CCND3, CCR1, CCR2, CCR5, CD1D, CD2, CD247, CD274, CD28, CD38, CD3D, CD3E, CD3G, CD4, CD40, CD40LG, CD47, CD69, CD7, CD74, CD80, CD86, CD8A, CD8B, CD96, CDKN1A, CFB, CFP, CIITA, CMKLR1, CMPK2, CRTAM, CSF1, CSF2RB, CSK, CTSS, CXCL10, CXCL9, CXCR3, DARS1, DEGS1, DHX58, EGFR, EIF4E3, EIF4G3, ELANE, ELF4, EPSTI1, EREG, FASLG, FGL2, FGR, FPR1, GBP2, GBP6, GCH1, GCNT1, GPR18, GPR65, GZMA, GZMB, HCLS1, HDAC9, HERC6, HIF1A, HLA-DMA, HLA-DMB, HLA-DOB, HLA-DRA, ICAM1, IDO1, IFI35, IFI44, IFI44L, IFIH1, IFIT2, IFIT3, IFITM3, IFNAR2, IFNG, IFNGR1, IFNGR2, IGSF6, IKBKB, IL10, IL10RA, IL12A, IL12B, IL12RB1, IL15, IL15RA, IL16, IL18BP, IL18RAP, IL1B, IL2, IL27RA, IL2RA, IL2RB, IL2RG, IL4, IL4R, IL7, IL9, INHBA, IRF1, IRF2, IRF4, IRF5, IRF7, IRF8, IRF9, ISG15, ISG20, ITGAL, ITGB2, ITGB7, ITK, JAK2, KLRD1, KLRK1, LATS2, LCK, LCP2, LGALS3BP, LTB, LY6E, LY86, LYN, LYSMD2, MAP4K1, MMP9, MT2A, MTHFD2, MVP, MX1, MYD88, NAMPT, NCF4, NCK1, NCOA3, NCR1, NFKB1, NFKBIA, NLRC5, NLRP3, NMI, NOD1, NOS2, OAS2, OAS3, OASL, OGFR, P2RY14, PARP12, PARP14, PELI1, PIM1, PLSCR1, PML, PNP, PRF1, PRKCG, PSMB10, PSMB8, PSMB9, PSME1, PSME2, PTGS2, PTPN2, PTPN6, PTPRC, RIGI, RIPK1, RIPK2, RPL3L, RSAD2, RTP4, SAMD9L, SAMHD1, SECTM1, SERPING1, SIT1, SLAMF7, SLC25A28, SOCS1, SOCS3, SOCS5, SOD2, SP110, SPI1, SRGN, SRI, SSPN, ST3GAL5, ST8SIA4, STAB1, STAT1, STAT2, STAT3, STAT4, TAP1, TAP2, TAPBP, TDRD7, TGFB2, THY1, TIMP1, TLR1, TLR2, TLR3, TNF, TNFAIP2, TNFAIP3, TNFAIP6, TNFSF10, TOR1B, TRAF2, TRAFD1, TRAT1, TRIM14, TRIM21, TRIM25, TRIM26, TXNIP, UBE2D1, UBE2L6, UPP1, USP18, VAMP5, VAMP8, VCAM1, WARS1, WAS, XAF1, XCL1, ZAP70, ZBP1, ZNFX1
